Paper: PMC10338677
Source: Rummagene, which extracts columns of genes from supplementary tables. Genes are given as human symbols even where the study used another organism, and not in the table's order.

Column: 41598_2023_38354_MOESM3_ESM.xlsx-Sheet1-Functional_Group
Caption: albopictus, there were 1,793 DEGs at 1 dpi and 339 at 4 dpi (Table **S2**)  Supplementary Table S2
Genes (8): AOPEP, CFB, CS, MECP2, MET, SLC6A7, TYRP1, UNK
